Paper: PMC2646728
Gene lists read by software from the paper's tables and supplementary files (Rummagene). Names were converted to human gene symbols, whatever the organism studied; row order is not kept.

Column: 1750-1326-4-5.nxml--Gene_name
Caption: Table 1 and **2**  Selected genes down-regulated in severe ADImmunityCD22/MAGMetal-related proteinCABP1CACNG3CAMK2BCAMK1GCAPZBMETZNF365TFRCNeuropeptideAPLP2CYP26B1NEFHNEFLNPYNTRK2SERPINI1OLIG2NRSN2Ribosomal ProteinCSPG5C1orf115C20orf149C9orf16HNRPA3/HNRPA3P1Cytoskeleton ProteinACTBSMARCA4OncogeneABCA2ATP6V0CATP13A2BCAS1Binding ProteinMembrane ProteinRIMS3PCSK1RIMS2LipoproteinGRIN1MBPMOBPPhosphorylation-related ProteinPIP3-EPLD3PTPRTOthersEIF5AISG15RCAN2RGS4SRD5A1
Genes (41): ABCA2, ACTB, APLP2, ATP13A2, ATP6V0C, BBLN, BCAS1, C1orf115, CABP1, CACNG3, CAMK1G, CAMK2B, CAPZB, CSPG5, CYP26B1, EIF5A, GRIN1, IPCEF1, ISG15, MBP, MET, MOBP, NEFH, NEFL, NPY, NRSN2, NTRK2, OLIG2, PCSK1, PLD3, PPDPF, PTPRT, RCAN2, RGS4, RIMS2, RIMS3, SERPINI1, SMARCA4, SRD5A1, TFRC, ZNF365
